Paper: PMC10657346
Gene lists read by software from the paper's tables and supplementary files (Rummagene). Names were converted to human gene symbols, whatever the organism studied; row order is not kept.

Column: 41467_2023_Article_43415.nxml--Entry
Caption: the effect of varying TA moieties on NO-releasing properties, micellar nanoparticles were co-assembled from BP**1**  Summary of the micellar nanoparticles assembled from varying diblock polymersG1G2G3G4G5G6/
Genes (5): BAG6 C6orf47 GPANK1 CLIC1 PRB3

Column: 41467_2023_43415_MOESM6_ESM.xlsx-Supplementary_Fig_30-Unnamed_1; 41467_2023_43415_MOESM6_ESM.xlsx-Supplementary_Fig_43-Unnamed_1
Caption: Source Data
Genes (6): CLIC1 GPANK1 PRB3 DLX4 BAG6 C6orf47
